Paper: PMC9251034 (part 2 of 3)
Source: Rummagene, which extracts columns of genes from supplementary tables. Genes are given as human symbols even where the study used another organism, and not in the table's order.

Column: 12864_2022_8722_MOESM4_ESM.xlsx-Table_S4-2-Unnamed_6
Caption: predicted from DElncRNAs and DEmRNAs by correlation analysis between lncRNAs and mRNAs [32]. Finally, 36**4**  Additional file 4. Prediction results of the target genes of DElncRNAs
Genes (1669): ABCA7, ABHD13, ABHD17B, ABHD5, ABRAXAS1, ABT1, ACACA, ACOT6, ACP5, ACSM3, ACTR8, ACVR2A, ADAMTS1, ADAMTS9, ADAP2, ADAT3, ADCK2, ADCY9, ADGRF4, ADGRL2, ADGRV1, ADM, ADNP, ADPGK, ADPRM, ADPRS, ADRB2, AFG2B, AGBL2, AHDC1, AHNAK, AHNAK2, AHR, AIMP2, AJUBA, AK1, AKAP11, AKAP5, AKAP8, AKNA, ALDH8A1, ALG11, ALPK1, ALS2CL, ALX1, AMBRA1, AMD1, AMER1, AMFR, AMIGO1, ANGPTL2, ANKHD1, ANKRD10, ANKRD16, ANKRD17, ANKRD24, ANKRD50, ANKRD65, ANKS4B, ANKS6, ANXA3, AP3M2, AP5B1, AP5S1, APBA3, APEX2, APOA4, APOLD1, AQR, ARGLU1, ARHGAP24, ARHGEF17, ARHGEF25, ARID1A, ARID2, ARID4A, ARID4B, ARL10, ARL3, ARMC2, ARMC5, ARMC7, ARRDC3, ASB6, ASF1A, ASF1B, ASPHD2, ASTE1, ASXL1, ASXL2, ATAD2, ATAD5, ATF3, ATF7IP, ATL2, ATL3, ATOSB, ATP10D, ATP7A, ATP7B, ATR, ATRIP, ATRN, ATXN7L3, AUNIP, AURKA, B3GALNT1, B3GNT2, B3GNT3, B3GNT7, B4GALT5, B4GAT1, BACE1, BAG3, BAG4, BAIAP2, BARD1, BAZ2A, BBS10, BBS12, BCDIN3D, BCL10, BCL11A, BCL2L11, BCL7A, BCL9L, BCOR, BCORL1, BDH1, BDP1, BEND3, BFAR, BHLHE41, BICD1, BICDL1, BIVM, BLCAP, BLM, BOK, BORCS6, BRAT1, BRCA1, BRCA2, BRF2, BRIP1, BRPF1, BST2, BTBD7, BTG1, C1GALT1C1, C1QTNF1, C2CD2L, C6orf141, CAAP1, CAMLG, CAMSAP3, CAND1, CANT1, CAPRIN2, CARD6, CARHSP1, CASC3, CASKIN1, CASP10, CASP8, CASP8AP2, CASS4, CBARP, CBL, CBR3, CBX2, CBX4, CBX6, CBX8, CCDC112, CCDC121, CCDC14, CCDC142, CCDC181, CCDC51, CCDC8, CCDC82, CCDC85B, CCDC87, CCDC89, CCL20, CCL5, CCN1, CCNB3, CCNE1, CCNO, CCR7, CD101, CD14, CD58, CDADC1, CDC14A, CDC25A, CDC25B, CDC42EP2, CDC42EP4, CDC6, CDC7, CDCA5, CDCA7, CDK12, CDK2, CDK5RAP2, CDKN2AIP, CDKN2C, CDKN2D, CDS1, CEBPB, CEBPD, CEMIP2, CENPL, CEP170, CEP19, CEP250, CEP57L1, CEP68, CEP76, CEP85, CEP97, CERT1, CFAP20, CGN, CHAF1A, CHD8, CHDH, CHIC2, CHML, CHMP7, CHRM3, CHST11, CHST14, CHSY1, CKAP2, CKAP2L, CKAP4, CLASP1, CLCN3, CLDN1, CLDN8, CLK1, CLN8, CLP1, CLSPN, CMKLR1, CMTR2, CNNM1, CNNM4, CNR1, COA7, COBL, COG8, COL6A2, CORO1A, CORO2A, CPNE4, CPNE7, CPTP, CREB1, CREB5, CRYBG2, CRYBG3, CSF1, CSGALNACT2, CSKMT, CSRNP2, CSTF1, CSTF2T, CTCF, CTNND1, CXCL2, CXCL8, CYLD, CYP26A1, DAXX, DBF4B, DBR1, DCAF1, DCAF7, DCLRE1A, DCLRE1B, DCLRE1C, DCP1A, DCPH1, DDHD1, DDIAS, DDIT3, DDIT4, DDX20, DDX24, DDX28, DDX6, DDX60, DEF6, DEGS1, DENND2C, DEPDC1B, DEPDC7, DERL2, DEXI, DGKE, DHX34, DHX58, DICER1, DIDO1, DISP2, DLC1, DLEC1, DLL1, DLL3, DMP1, DMRTA1, DMXL2, DNA2, DNAAF10, DNAAF2, DNAI3, DNAJB1, DNAJC18, DNAJC28, DNAJC30, DOK1, DOLK, DOP1A, DPF1, DRAXIN, DRD1, DROSHA, DSN1, DSTYK, DTL, DTX4, DUSP18, DUSP6, DUSP7, DYNC1I1, DYRK3, E2F2, E2F8, EDRF1, EFCAB8, EFNA1, EFNA2, EFNA4, EFNB1, EGFR, EGR1, EID3, EIF2AK3, ELAC1, ELF3, ELMO2, ELMOD2, ELOVL6, EMSY, ENC1, ENPP4, EP300, EPC1, EPHA1, EPHA2, EPHB4, EPOP, EPPK1, EPSTI1, ERBB3, ERCC4, ERCC5, ERCC6, ERCC6L, ERCC6L2, EREG, ERF, ERI2, ERO1B, ERRFI1, ETAA1, ETFBKMT, ETV5, EVA1B, EVPL, EXD1, EXD2, EXO1, EXOC8, EXOG, EXOSC6, EXOSC9, EXTL2, EXTL3, F2RL1, FAAP24, FAM107B, FAM110A, FAM110C, FAM111B, FAM117A, FAM117B, FAM120C, FAM20C, FAM217B, FAM222B, FAM43A, FAM53C, FANCC, FANCF, FANCM, FARP2, FASTKD2, FASTKD5, FBXL19, FBXL5, FBXO10, FBXO30, FBXO34, FBXO46, FBXO5, FCGR3A, FCRLB, FDXACB1, FEN1, FEZF1, FHDC1, FHIP1B, FIGN, FIGNL1, FILIP1L, FITM2, FJX1, FKBPL, FKRP, FLAD1, FLOT1, FLRT2, FLVCR1, FMNL1, FMNL2, FMO5, FOXA1, FOXC1, FOXD1, FOXJ1, FOXJ2, FOXN2, FPGT, FRY, FUT1, FUT4, FZD1, FZD2, FZD3, FZD4, FZD7, G2E3, GAB1, GAL3ST1, GALNT4, GALNTL5, GAN, GARRE1, GATA6, GATAD1, GCC1, GCLC, GDF9, GDPGP1, GEMIN4, GEMIN5, GEMIN7, GEN1, GFOD1, GFRA2, GGA3, GIMAP7, GINS3, GIT2, GK5, GLCCI1, GLCE, GLRA3, GNAI1, GNB1L, GP5, GPAM, GPANK1, GPAT4, GPD1, GPR137, GPR155, GPR176, GPR19, GPR26, GPR63, GPR75, GPRIN1, GPRIN3, GRAMD1B, GRB7, GSE1, GSPT2, GSTA1, GSTCD, GTF2E1, GTF3C4, GUCA1B, GUCD1, GUCY1A1, GYG2, GYS1, GZF1, H6PD, HARBI1, HAS3, HASPIN, HAUS5, HAUS8, HDHD3, HEATR6, HELB, HELLS, HELQ, HERC1, HERPUD1, HES4, HES6, HESX1, HEXIM1, HEXIM2, HILPDA, HINFP, HIRIP3, HJURP, HK3, HMG20A, HMGCS1, HMOX1, HNF4A, HOMEZ, HOXA6, HOXA9, HOXB3, HOXB5, HOXC6, HOXD9, HPS5, HPS6, HRH1, HS6ST1, HSDL1, HSPA2, HSPA5, HSPA6, HSPH1, HUNK, HYAL2, HYLS1, IARS2, ID1, ID2, ID3, IER5, IER5L, IFI6, IFIT1, IFIT2, IFIT3, IFNGR1, IFNLR1, IGSF9B, IKBKE, IKZF5, IL20RB, IL22RA1, IL33, IL33R, IL34, IL4R, IMP3, INAFM2, ING2, ING5, INKA1, INPP5A, INPPL1, INSIG1, INTS2, INTS5, IQCC, IRAK2, IRF1, IRF2, IRF2BP1, IRF2BP2, IRF5, IRF9, IRS2, IRX3, IRX5, ISCA2, ISG15, ISG20L2, ITPKB, ITPKC, ITPRIP, ITPRIPL1, ITPRIPL2, IWS1, JADE2, JMJD4, JPH2, JRK, JRKL, JUN, JUNB, KAT6A, KAT6B, KATNAL1, KBTBD11, KBTBD4, KBTBD7, KBTBD8, KCNJ1, KCNJ11, KCNJ2, KCNK5, KCTD11, KCTD12, KCTD21, KCTD5, KCTD7, KDM2A, KDM2B, KDM3A, KDM3B, KIAA0040, KIAA0586, KIAA1671, KIAA1958, KIF20B, KIF24, KIF27, KIF3B, KIFC1, KLF15, KLF2, KLF4, KLF9, KLHDC7A, KLHL11, KLHL14, KLHL18, KLHL20, KLHL21, KLHL22, KLHL27, KLHL28, KLHL42, KLHL8, KLHL9, KMT2A, KMT2D, KNOP1, KPNA5, KSR1, KTI12, L3MBTL3, LBR, LBX1, LCMT2, LDLR, LDLRAP1, LEMD3, LEO1, LFNG, LGALS2, LIG4, LIMD1, LIMK2, LIPE, LIPT2, LMNB1, LMTK2, LONRF1, LPAR5, LPCAT1, LPIN1, LRCH4, LRG1, LRIF1, LRIG1, LRIG2, LRP2, LRP6, LRRC8A, LRRC8B, LRRC8D, LRRC8E, LSM10, LURAP1, LURAP1L, LY6G6C, LYPD6, LYSMD1, LYSMD4, LYST, LZTS2, MACF1, MAD2L1BP, MADD, MAGEE2, MAGEF1, MAK, MALT1, MAML2, MAP1A, MAP1S, MAP2K7, MAP3K10, MAP3K11, MAP3K12, MAP3K21, MAP3K3, MAPK14, MAPK8IP2, MARCKSL1, MARS2, MAST3, MAST4, MASTL, MAVS, MB21D2, MBD4, MBLAC2, MCF2L2, MCM2, MCPH1, MDM4, MDN1, MED11, MED13, MED17, MED26, MEF2D, MEI1, MEIS1, MEOX1, MEPCE, MESP2, METRNL, METTL13, METTL14, METTL16, METTL18, METTL25, METTL6, MEX3D, MFSD2A, MGA, MGRN1, MIA, MICALL1, MIDN, MIER2, MIGA2, MINDY2, MIOS, MIS12, MISP, MKRN3, MLKL, MLLT3, MLYCD, MMACHC, MMS22L, MNMIP1, MNX1, MOAP1, MOBP, MOCS3, MOGS, MON1B, MPP2, MPST, MRM1, MRM3, MRNIP, MRPL34, MRPL50, MRPL53, MRPS23, MSANTD2, MSH6, MSL1, MSMO1, MT-ATP6, MT-ND4, MT-ND4L, MT-ND5, MTARC1, MTBP, MTCL2, MTERF4, MTF1, MTFMT, MTHFR, MTMR1, MTMR11, MTRF1, MTSS2, MXD3, MXD4, MYD88, MYO9A, MYORG, MYT1, MZF1, N4BP3, NAB2, NAGK, NAIF1, NANP, NCAPD2, NCAPG, NCBP3, NCK1, NCKAP5L, NCOA1, NCOA2, NDST2, NDUFA3, NEDD9, NEIL3, NEU3, NEURL1B, NEXMIF, NFATC2IP, NFATC3, NFIL3, NFKBIA, NFKBID, NHERF4, NHLH1, NHLRC2, NIPA1, NKRF, NKX3-2, NLRP3, NMNAT1, NMT2, NOD1, NOD2, NOL4L, NOL8, NOTCH1, NR1D2, NR2C2AP, NR2F2, NR4A3, NRDE2, NSUN4, NUAK1, NUAK2, NUCB2, NUDT12, NUDT14, NUDT16L1, NUDT18, NUDT19, NUFIP2, NUP153, NUP214, NUP43, NUP50, NUP62, NUP98, NXPE3, OAS2, OGA, OGFOD1, OGT, OLR1, OMA1, ONECUT2, OPA3, OPHN1, OR4D11, ORC1, OSBPL10, OSBPL11, OSER1, OTX1, OVOL1, OXSM, P2RX7, P2RY1, PAIP2B, PAK6, PALB2, PANX1, PAPOLB, PAQR7, PAQR8, PARP14, PARP9, PARS2, PAX9, PBRM1, PCDHA11, PCF11, PCMTD2, PCNX4, PDCD2L, PDE12, PDE6C, PDE7A, PDIK1L, PDP1, PDP2, PDXP, PEAK1, PEG10, PELI3, PELO, PEX10, PEX11A, PEX11B, PEX12, PEX13, PEX2, PEX26, PFKFB4, PGAP4, PGPEP1, PHETA1, PHEX, PHF12, PHF13, PHF23, PHF7, PHLDA2, PHLDB3, PHLPP1, PHLPP2, PHTF2, PI4KB, PIAS3, PIAS4, PIF1, PIGM, PIK3C2B, PIK3CD, PIK3R1, PIK3R4, PIM2, PIM3, PIMREG, PIP5K1A, PITX2, PKHD1L1, PLA2G15, PLAG1, PLAU, PLCXD2, PLEKHA2, PLEKHF1, PLEKHG2, PLEKHG5, PLEKHH3, PLEKHO2, PLEKHS1, PLK2, PLK3, PLLP, PLOD2, PLPBP, PLPP3, PLPP7, PM20D2, PMAIP1, PMEPA1, PMS2, PNKP, PNMA1, PNPO, PNRC1, POFUT4, POGK, POGZ, POLE2, POLH, POLM, POLR1B, POLR1G, POLR2A, POLR3H, POM121C, POMGNT2, POP1, POU4F1, PPARGC1B, PPAT, PPFIBP2, PPIF, PPM1D, PPM1F, PPM1K, PPP1R10, PPP1R13L, PPP1R15A, PPP1R15B, PPP1R18, PPP1R26, PPP1R3D, PPP1R3E, PPP1R3G, PPP2R5B, PRAG1, PRDM11, PRDM4, PRELID2, PRICKLE3, PRMT6, PRMT9, PROB1, PROKR2, PRORP, PRPH, PRR12, PRR14L, PRR15, PRR15L, PRR22, PRR7, PRRT2, PRSS16, PRUNE1, PRXL2C, PTAFR, PTCD1, PTCH1, PTGDR2, PTGER2, PTGES3L, PTGR3, PTGS2, PTPDC1, PTPN22, PTPRU, PTRH2, PUDP, PURA, PUS3, PUS7L, PWWP2A, PXMP4, PXYLP1, QTRT2, RAB11FIP1, RAB11FIP4, RAB11FIP5, RAB19, RAB3GAP1, RAB4B, RAD52, RAI1, RALYL, RANBP6, RAPGEF2, RASEF, RASL11A, RASSF10, RASSF5, RASSF7, RBBP5, RBBP6, RBCK1, RBM12, RBM12B, RBM38, RBM6, RBMS1, RCOR2, RDH10, RDH14, RELT, RESF1, RFWD3, RFX5, RFXAP, RGL1, RGMB, RGP1, RGS3, RGS9BP, RHBDL3, RHBG, RHOBTB2, RIC1, RIC8B, RIMS2, RIN1, RIN3, RIOK2, RIPOR2, RMI1, RMND1, RMP64, RNASEL, RNF113A, RNF135, RNF144B, RNF148, RNF182, RNF187, RNF223, RNF24, RNF26, RNF34, RNF39, RNF43, RPL37, RPL9, RPP25L, RPP30, RPP38, RPRD2, RPUSD2, RRM2, RRS1, RSAD2, RSBN1, RSPRY1, RTL10, RTL6, RTN4RL1, RUMY1, RUNDC1, RUNX1T1, RUNX2, RWDD2B, S1PR2, S1PR5, SACK1A, SACK1B, SACK1D, SACK1H, SACS, SALL1, SAP30L, SAPCD2, SAT1, SAT2, SAXO2, SBK1, SBNO2, SC5D, SCN3B, SCO2, SDE2, SDHAF1, SDHAF2, SEC14L1, SECISBP2, SELENOP, SEMA4C, SEMA4G, SENP8, SERTAD1, SERTAD2, SERTAD3, SESN1, SESN2, SETD1A, SETD1B, SETX, SFT2D3, SGK1, SGMS1, SGMS2, SGO1, SGO2, SGSH, SH2D3A, SH2D4B, SH3BP4, SH3BP5L, SH3PXD2B, SHPRH, SHROOM2, SIM1, SIN3A, SIPA1L1, SIPA1L3, SIRT1, SIRT4, SIX1, SIX4, SIX5, SKA3, SKIDA1, SLA2, SLC12A6, SLC15A2, SLC15A4, SLC16A10, SLC16A11, SLC16A12, SLC16A13, SLC16A9, SLC17A5, SLC18B1, SLC19A3, SLC20A2, SLC23A3, SLC24A1, SLC24A3, SLC25A19, SLC25A29, SLC25A38, SLC25A42, SLC25A44, SLC25A46, SLC25A53, SLC29A3, SLC2A3, SLC30A6, SLC31A2, SLC33A1, SLC35A5, SLC35B4, SLC35C1, SLC35D1, SLC35E4, SLC35G1, SLC38A2, SLC40A1, SLC41A1, SLC45A3, SLC45A4, SLC46A1, SLC46A3, SLC48A1, SLC51B, SLC5A3, SLC60A1, SLC60A2, SLC61A1, SLC67A2, SLC68A1, SLC6A9, SLC7A11, SLC7A2, SLC7A7, SLF1, SLX4, SMAD6, SMARCAD1, SMARCD2, SMG8, SMTNL2, SMYD4, SNAP29, SNN, SNRNP35, SNX20, SNX33, SOBP, SOCS7, SON, SOWAHA, SOWAHC, SOX13, SOX17, SOX4, SP4, SP6, SPAG5, SPDL1, SPHK2, SPICE1, SPIN2B, SPRTN, SPRY1, SPRYD4, SPSB1, SPTY2D1, SQLE, SRCAP, SRF, SRGAP1, SRGAP2, SRSF7, SSC5D, ST3GAL4, ST6GAL1, ST8SIA1, STAC2, STAMBPL1, STAP2, STARD7, STARD8, STARD9, STBD1, STIL, STK17B, STN1, STOX1, SUOX, SUPT7L, SUPV3L1, SUSD2, SWSAP1, SYDE1, SYNE3, SYNJ1, SYNRG, SYPL2, SYTL2, TAF3, TAF4B, TAF5, TAF6L, TAF7, TAGAP, TAS1R1, TASOR2, TBC1D10A, TBC1D10B, TBC1D2, TBC1D22B, TBC1D24, TBC1D2B, TBCC, TBL1XR1, TBL2, TBX15, TBX20, TCEAL1, TCEAL8, TCF19, TCTA, TDRD3, TDRP, TEAD3, TEC, TEFM, TENT5A, TENT5B, TERF2, TERF2IP, TFAP2A, TFAP4, TFRC, TGIF2, TGM2, TGS1, THAP1, THAP11, THAP9, THBD, THG1L, THNSL1, THNSL2, TICAM1, TIFA, TIGD2, TIGD3, TIGD4, TIPE1, TIPIN, TIRAP, TJP3, TLCD5, TLX3, TM2D2, TM2D3, TMCC2, TMEM102, TMEM115, TMEM125, TMEM131L, TMEM139, TMEM170A, TMEM170B, TMEM177, TMEM179B, TMEM185B, TMEM186, TMEM192, TMEM200B, TMEM37, TMEM42, TMEM51, TMEM60, TMEM69, TMEM70, TMEM74, TMEM92, TMPO, TMPPE, TMUB2, TNFAIP2, TNFSF9, TNK1, TNKS2, TNRC18, TNRC6B, TNS1, TNS4, TOB2, TOE1, TOGARAM1, TOPORS, TOR1A, TP53BP1, TP53INP1, TP53INP2, TP53RK, TPBG, TPST1, TRAF3, TRAF5, TRAF6, TRAM2, TRAPPC11, TRAPPC12, TRAPPC8, TRERF1, TREX1, TRIB2, TRIM11, TRIM13, TRIM21, TRIM24, TRIM27, TRIM32, TRIM35, TRIM36, TRIM38, TRIM4, TRIM41, TRIM45, TRIM46, TRIM59, TRIM62, TRIM65, TRIM68, TRIM7, TRIP10, TRIP11, TRMO, TRMT10C, TRMT61A, TROAP, TRPV4, TRPV6, TRUB1, TSC1, TSC22D2, TSEN2, TSHZ1, TSPYL1, TSR1, TST, TTBK1, TTC28, TTC33, TTC5, TTF1, TTI1, TTPAL, TUBD1, TUT1, TUT7, TWNK, TXNDC11, TYSND1, TYW2, UBE2L6, UBE3D, UBIAD1, UBN1, UBN2, UBQLN2, UBXN7, UGCG, UHRF2, ULK1, UMPS, UNC5CL, UNG, UPK3BL2, USP18, USP21, USP31, USP35, USP38, USP43, USP44, USP49, UTP23, UTP3, VAMP1, VANGL1, VASN, VAV3, VCPIP1, VDR, VEPH1, VIPAS39, VLDLR, VPREB3, VPS18, VPS33A, VPS37C, VPS37D, VSTM5, WBP1L, WDFY3, WDR20, WDR25, WDR44, WDR47, WDR6, WDR74, WDR81, WDR82, WDR91, WEE1, WFDC3, WHAMM, WIPF2, WNK3, WNT5A, WRAP53, XKR7, XKR8, XPC, XYLT2, YLPM1, YTHDF2, ZBED1, ZBED4, ZBED5, ZBTB1, ZBTB12, ZBTB14, ZBTB25, ZBTB33, ZBTB37, ZBTB4, ZBTB40, ZBTB47, ZBTB5, ZBTB7A, ZBTB7B, ZBTB8A, ZBTB8B, ZBTB9, ZC2HC1C, ZC3H12A, ZC3H12D, ZC3H6, ZC3HAV1L, ZCCHC18, ZCCHC3, ZDHHC13, ZDHHC5, ZFAND2A, ZFAT, ZFHX2, ZFHX4, ZFP14, ZFP62, ZFP90, ZFYVE19, ZGRF1, ZHX3, ZKSCAN4, ZKSCAN5, ZKSCAN8, ZMYM1, ZMYM3, ZMYM5, ZMYM6, ZNF10, ZNF112, ZNF114, ZNF140, ZNF142, ZNF174, ZNF180, ZNF200, ZNF217, ZNF239, ZNF260, ZNF263, ZNF281, ZNF283, ZNF318, ZNF319, ZNF322, ZNF331, ZNF35, ZNF367, ZNF385A, ZNF395, ZNF397, ZNF407, ZNF41, ZNF436, ZNF445, ZNF446, ZNF449, ZNF45, ZNF462, ZNF469, ZNF471, ZNF473, ZNF483, ZNF484, ZNF518A, ZNF518B, ZNF521, ZNF526, ZNF554, ZNF570, ZNF579, ZNF592, ZNF597, ZNF605, ZNF614, ZNF629, ZNF630, ZNF638, ZNF646, ZNF653, ZNF654, ZNF668, ZNF688, ZNF689, ZNF691, ZNF70, ZNF703, ZNF704, ZNF710, ZNF74, ZNF764, ZNF782, ZNF786, ZNF787, ZNF821, ZNF827, ZNF839, ZNHIT6, ZNRF3, ZSCAN2, ZSCAN29, ZSWIM1, ZSWIM3, ZSWIM4, ZSWIM6, ZUP1, ZYG11B, ZZEF1

Column: 12864_2022_8722_MOESM4_ESM.xlsx-Table_S4-3-Unnamed_8
Caption: predicted from DElncRNAs and DEmRNAs by correlation analysis between lncRNAs and mRNAs [32]. Finally, 36**4**  Additional file 4. Prediction results of the target genes of DElncRNAs
Genes (29): ACTR6, ARL4D, BLTP3B, DIRAS3, ETF1, HNRNPA2B1, HSPA9, MT-ATP6, MT-ATP8, MT-CO1, MT-CO2, MT-CO3, MT-ND1, MT-ND2, MT-ND3, NREP, PER1, PIGG, RAB30, RAB34, RBM4B, RPL23A, SELENON, SF3B1, SPTBN2, STOM, SUPT6H, TLCD1, USP53

Column: 12864_2022_8722_MOESM4_ESM.xlsx-Table_S4-4-Unnamed_6
Caption: predicted from DElncRNAs and DEmRNAs by correlation analysis between lncRNAs and mRNAs [32]. Finally, 36**4**  Additional file 4. Prediction results of the target genes of DElncRNAs
Genes (122): ABL2, AKAP8, AKAP8L, ALDH8A1, AMPD1, ANK2, ARID3B, ATF3, B2M, BAG3, BHLHE40, BTG2, CCN1, CCNL1, CDC40, CELSR3, CHD2, CREB5, CREBRF, CSRNP1, DDIT3, DDX23, DMTF1, DNAJB1, DUSP1, DUSP8, EFCAB8, EGR1, EHD4, ELOA, ENKD1, ERRFI1, ESPL1, ETS2, EXTL3, FAM171B, FCGR3A, FILIP1L, FLRT3, FOS, FOSL1, GEM, GP5, GPR39, GPRC5A, HSPA6, HSPH1, IER5, IFIH1, IFIT1, IL6, JMJD1C, JUN, KATNAL1, KDM6B, KLF4, LEKR1, LHFPL2, MAFG, MCL1, MMP25, MOGS, MRC1, MT-ATP6, MT-ATP8, MT-CO1, MT-CO2, MT-CO3, MT-CYB, MT-ND1, MT-ND2, MT-ND3, MT-ND4, MT-ND4L, MT-ND5, MT-ND6, MXD1, NDUFB4, NFIL3, NOCT, NOP56, NSRP1, ORMDL2, OSER1, PER1, PI4K2A, PMAIP1, PMPCB, POLR2B, PPP1R15A, PTGER1, PTGS2, R3HCC1L, RABGEF1, RAPSN, RASSF1, RND3, RNF26, RYR1, SEMA4B, SFN, SH3GL2, SIK1, SLC19A2, SLC6A20, SLC7A2, ST6GALNAC6, SYDE2, SYNDIG1L, TET2, TIPARP, TMEM236, TPH2, TXNIP, WRN, YOD1, ZBTB10, ZFP36L1, ZNF408, ZNF471, ZNF507, ZNFX1

Column: 12864_2022_8722_MOESM7_ESM.xlsx-Table_S7-1-Unnamed_7
Caption: miRNAs, 24 and 18 DEmiRNAs had potential innate immune target genes, respectively (Additional file **7**)  Additional file 7. Innate immunity-related target genes of DEmiRNAs
Genes (140): ADAP2, ANGPTL2, ANKS4B, ANKS6, ARL10, ARRDC3, ATL3, BACH2, BARD1, CASKIN1, CASP10, CBL, CCNE1, CCR7, CDC14A, CDC7, CDK12, CHRM3, CMKLR1, CNR1, CORO2A, CPNE4, CREB5, CTNND1, CYLD, DROSHA, DTX4, EGFR, EPHB4, FCRLB, FOXA1, FZD4, GAB1, GATA6, GEMIN5, GP5, GPR26, HOXD9, HSPA5, HSPA6, IFIT1, IFIT2, IKZF5, IL33, IL33R, ING5, ITGA1, KLHL21, KLHL27, LDLRAP1, LIMD1, LMCD1, LMTK2, LPAR5, LPCAT1, LRCH4, LRIG1, LRRC45, MAST3, MDM4, MEF2D, MIA, MICAL2, MICALL1, MLKL, MTSS2, MX2, NCOA2, NEURL1B, NR1D2, NR4A3, NUDT12, OPHN1, P2RX7, PDE12, PEX10, PGF, PIK3R1, PIM2, PLAG1, PLAT, PLAU, PLPP3, POU2F1, POU2F2, PPIF, PRMT6, RAB4B, RHBDL3, RNF135, RNF144B, RNF182, RNF187, RNF24, RSAD2, RUNX2, SLC25A42, SLC25A46, SMARCAD1, SOX13, SOX4, SPINK7, SRGAP2, SSC5D, STAC2, SYPL2, TBL1XR1, TIFA, TLX3, TMOD1, TMPRSS2, TRAF3, TRAF6, TRIM27, TRIM4, USP31, USP38, VAV3, VCAM1, VDR, WDR82, WIPF2, WNT5A, ZBTB5, ZBTB7B, ZKSCAN4, ZKSCAN8, ZNF112, ZNF304, ZNF35, ZNF407, ZNF518A, ZNF565, ZNF592, ZNF605, ZNF614, ZNF629, ZNF764, ZNF827, ZSCAN29

Column: 12864_2022_8722_MOESM7_ESM.xlsx-Table_S7-2-Unnamed_7
Caption: miRNAs, 24 and 18 DEmiRNAs had potential innate immune target genes, respectively (Additional file **7**)  Additional file 7. Innate immunity-related target genes of DEmiRNAs
Genes (30): ABL2, ANK2, ANKFY1, ATF3, CELSR3, CREB1, CREB5, DUSP1, DUSP7, DUSP8, ETS2, FREM2, GPR39, HSPH1, LRRC8D, MAFG, MMP25, PTGER1, PTGS2, RASGEF1B, RASSF1, REL, RNF26, SORBS1, STK25, SYDE2, ULK2, WRN, ZNF507, ZNF81

Column: 12864_2022_8722_MOESM6_ESM.xlsx-Table_S6-1-Unnamed_8
Caption: DElncRNAs shared potential innate immune target genes (21 DElncRNAs had cis-regulatory target genes, and 3**6**)  Additional file 6. Innate immunity-related target genes of DElncRNAs
Genes (16): ADCY8, DUSP16, IL12A, LYN, MAP2K1, NOS2, OTUD7B, PIK3AP1, PPIA, PTK2, RB1, REST, SREBF1, TRIM27, UBQLN1, YWHAE

Column: 12864_2022_8722_MOESM6_ESM.xlsx-Table_S6-2-Unnamed_4
Caption: DElncRNAs shared potential innate immune target genes (21 DElncRNAs had cis-regulatory target genes, and 3**6**)  Additional file 6. Innate immunity-related target genes of DElncRNAs
Genes (210): ABHD5, ACP5, ACVR2A, ADPGK, ADRB2, AHR, AKNA, ANKRD17, ARMC7, ASXL1, ATF3, ATL3, ATR, BCL10, BCL2L11, BRCA2, CARD6, CASP10, CASP8, CBL, CCDC142, CCL5, CCR7, CD14, CD58, CDC14A, CDC25A, CEBPB, CEBPD, CEP85, CLP1, CMKLR1, CORO2A, CREB5, CTCF, CXCL2, CYLD, DBR1, DCAF7, DDIT3, DEGS1, DENND2C, DHX58, DICER1, DLL3, DNAI3, DPF1, EFNB1, EGFR, EGR1, EVPL, EXOSC6, F2RL1, FAAP24, FAM120C, FAM43A, FANCC, FBXO30, FMNL2, FUT1, FZD1, GAB1, GATA6, GPAM, HELB, HILPDA, HMOX1, HNF4A, HOXA9, HSPA5, IFIT1, IFIT2, IFIT3, IFNGR1, IGSF9B, IKBKE, IL33, IL33R, IL4R, INSIG1, IRAK2, IRF1, IRF2, IRF2BP1, IRF5, IRF9, ISG15, JUN, KLF4, LGALS2, LIPE, LPCAT1, LRP6, LRRC8D, MACF1, MALT1, MAP2K7, MAP3K3, MAPK14, MAVS, MBLAC2, MGA, MIA, MIOS, MLKL, MRM1, MYD88, MYO9A, NEIL3, NEXMIF, NFATC3, NFIL3, NFKBIA, NHLRC2, NLRP3, NOD1, NOD2, NOTCH1, NR4A3, NUFIP2, NUP153, NUP214, OAS2, P2RX7, PALB2, PARP14, PDE12, PELI3, PHEX, PIAS3, PIAS4, PIK3R1, PLAG1, PLAU, PLOD2, PMAIP1, POMGNT2, PPARGC1B, PPP1R18, PPP1R3G, PTAFR, PTCH1, PTGS2, PURA, PWWP2A, RFWD3, RGMB, RNASEL, RNF135, RSAD2, SALL1, SAPCD2, SELENOP, SIRT1, SIRT4, SLC15A2, SLC15A4, SLC20A2, SLC25A19, SLC7A2, SLX4, SMAD6, SNAP29, SP6, SPAG5, SPRTN, SPRY1, STAP2, TEC, TICAM1, TIFA, TIRAP, TMEM60, TNFSF9, TNKS2, TOR1A, TP53INP2, TPST1, TRAF3, TRAF5, TRAF6, TRIB2, TRIM13, TRIM21, TRIM24, TRIM27, TRIM32, TRIM36, TRIM38, TRIM45, TRIM62, TRIM65, TRIM7, TSC1, UBXN7, ULK1, UNC5CL, USP18, VDR, VLDLR, YLPM1, ZC3H12A, ZMYM6, ZNF174, ZNF318, ZNF407, ZNF570, ZNF827, ZNRF3, ZSWIM4
